Source: Rummagene, which extracts columns of genes from supplementary tables. Genes are given as human symbols even where the study used another organism, and not in the table's order.

Genes (14): APCS CAVIN2 COL1A1 HP IFI44 IFIT1 LAMC2 MB PVALB SFTPA1 SFTPB TAPBP TNC TPPP3
Column: cells-08-00975.nxml--Day
Caption: IIGP1 and IFIT1 are interferon-induced proteins, whereas APCS and HP are acute phase proteins (**Table 2**)  Functions of major up- and down-regulated proteins at 7 and 15 dpi7IIGP1IFIT1APCSHPCOL1A1SFTPA1LAMC2SFTPB15IGH-3IFI44TNCTAPBPTPPP3MBPVALBSDPR

Paper: PMC6769472
